Paper: PMC5543715
Gene lists read by software from the paper's tables and supplementary files (Rummagene). Names were converted to human gene symbols, whatever the organism studied; row order is not kept.

Column: v1.xml-Table_2-Upstream_Regulator
Genes (6): IFNG, IL10RA, IL1B, IL21, MYD88, TNF
